Paper: PMC4990555
Source: Rummagene, which extracts columns of genes from supplementary tables. Genes are given as human symbols even where the study used another organism, and not in the table's order.

Column: fnins-10-00377.nxml--Reported_gene
Caption: Table **1**  Available human genetic studies on tinnitusKCNE1, SLC12A2GDNF, BDNFKCTD12KCNE1SLC6A4KCNE3COCH
Genes (5): COCH KCNE1 KCNE3 KCTD12 SLC6A4
